Paper: PMC9053256
Gene lists read by software from the paper's tables and supplementary files (Rummagene). Names were converted to human gene symbols, whatever the organism studied; row order is not kept.

Column: 43856_2022_74_MOESM2_ESM.xls-FNH_summary-Supplementary_Data_1_List_of_somatic_mutations_identified_in_the_FNH_and_the_two_HCC_components; 43856_2022_74_MOESM2_ESM.xls-FNH_summary-Unnamed_1
Caption: the two HCC components, we performed high-depth WES of the separately microdissected lesions (FNH, HCC**1**)  Supplementary Data 1
Genes (113): CCDC63, SUV39H1, RNF2, EDC4, IQUB, EBLN2, VAV3, NID2, RGL3, ZAR1, SCD5, SKAP1, ATP2C2, LAG3, TCEANC, UBR4, ESRP1, TRIP4, MAU2, OBSCN, ADRA1B, ZNF431, CREBRF, MAP2K4, SKOR1, ANK2, PCDH7, WNK3, INTS10, ZNF583, SLC45A4, PTPRO, OTOG, TBC1D28, MXD3, APCDD1, SPTLC3, TRIM11, RPS6KC1, ARRDC3, SLU7, ANK1, ZDHHC1, ATP7A, CBL, CC2D1A, MPDZ, CADM2, C21orf58, OR1L8, GOLGB1, CRB1, SLC9C1, CNTNAP5, MISO1, MYCN, TRPC4, HIBCH, ZNF730, TMEM87B, ARFGEF3, BRD1, G6PC1, ATG5, MIOS, ANKHD1, ANGPT1, BAHCC1, IL31, UBXN7, MRC2, KLHL35, NRXN1, CD209, HNRNPA2B1, ADGRV1, FZD5, SPRY1, COBL, EHF, ARHGEF4, CCDC175, YTHDC1, RAD18, VWA1, GRHL1, ADAMTS5, PHF8, ARFGEF1, ADAM12, TNKS2, SSTR3, SERTAD4, CFTR, PRKD1, HUWE1, ODR4, ABCD3, MYH8, IGFBP7, PLCB4, ENPP1, MCC, COG6, PDE1A, PIGK, TPM1, ULBP3, FLG2, RIOX1, MAP2, CAPZB, ADCY4
